Gene lists read by software from the paper's tables and supplementary files (Rummagene). Names were converted to human gene symbols, whatever the organism studied; row order is not kept.

Genes (65): ATP6AP2 NDRG2 CORO1A ACTG1 SLC25A5 ANKHD1 TSR3 C12orf76 HBZ CCDC32 AGAP5 CDC123 TSFM HNRNPA3 VBP1 ATG4B NRXN2 SNCA HLA-DRA LAPTM5 TMEM11 TMEM222 GDF1 IL16 ACAD8 ADGRA1 KIFAP3 TOB2 ATRIP CLTA EWSR1 CST7 DAZAP2 LYRM7 ACAT2 MAP2K3 SLC1A5 PTTG1IP FGFRL1 RAB11A GRM2 COX7C ATG12 NDUFV1 VSNL1 FPR1 GNAI2 CYP51A1 PRXL2A PGLYRP1 UNC13D DUSP1 MAPRE2 CRYM HM13 RMND5B MAX SLC35A2 RAB11FIP3 NAXE WRNIP1 DCTPP1 SLC2A1 INTS11 PKDCC
Column: mmc2.xlsx-Full_Table-Unnamed_19
Caption: Supplementary material

Genes (76): GNAI2 HBA1 RHBDD2 ACAT2 EIF3L TMEM222 ENHO TOB2 NDUFV1 ATP6AP2 EMP2 MT-ATP6 HLA-DRA LYRM7 ATG12 DCTPP1 SLC35A2 HM13 LAPTM5 MAP2K3 PTTG1IP LBH VSNL1 ATG4B CCDC32 MT-ND5 NDRG2 RAB11FIP3 EWSR1 IL16 DAZAP2 SLC25A5 AGAP4 TREX1 UNC13D DUSP1 ADGRA1 PTPMT1 ACAD8 WRNIP1 DEFA3 TMEM11 CRYM CDC123 PRXL2A TSFM SNCA ACTG1 ZNF492 NRXN2 CST7 KIFAP3 INTS11 CYP51A1 HNRNPA1 VBP1 HBA2 MAPRE2 COX7C RMND5B FGFRL1 TSR3 SLC2A1 SLC1A5 HNRNPA3 CLTA CORO1A NAXE PGLYRP1 RAB11A GDF1 FPR1 GRM2 MAX ANKHD1 GLRX
Column: mmc2.xlsx-Full_Table-Unnamed_20; mmc2.xlsx-Short_Table-Unnamed_1
Caption: Supplementary material

Paper: PMC5126125
